Paper: PMC11442384 (part 1 of 2)
Source: Rummagene, which extracts columns of genes from supplementary tables. Genes are given as human symbols even where the study used another organism, and not in the table's order.

Column: DataSheet1.XLSX-Table_S1-Gene_name
Genes (816): PUM2, RTN1, CAMK2A, DOCK9, NT5C2, BEGAIN, TEX2, ATP6V0A1, ARFIP1, ANK2, ROBO1, ATP1B1, ATE1, ACTN4, CBFB, UBA1, NECTIN3, SIRT2, MAP7, SPP1, TRAPPC13, DBN1, ITGA6, STXBP1, RAPGEF1, MAP4K4, IFT25, WIPI2, KCNMA1, TNIK, RENBP, GNB1, CTIF, FAM219A, LARP1B, ANXA6, KIF21A, PHACTR2, DDHD1, AGAP3, HLA-DRB1, ABLIM1, NAP1L1, COX19, VPS13C, PRKCB, CSNK1A1, ARPP21, NDUFV3, CIT, CTNND2, ARMC8, UBQLN1, SYNPO2, TAF15, HNRNPU, BOD1, TOM1L2, DOCK1, ISYNA1, TMEM94, FMNL2, PLCB1, MATR3, PSMC1, OGDH, AP2A2, ATP6V1C1, WDR13, LSM14B, ADGRL1, CCDC88A, ROBO2, AFDN, MISO1, GRIA4, PAIP1, CACNA1E, OSBPL3, AHCYL2, FBXL18, TPM4, APP, SRPK2, MTHFD1, PI4KB, CEP170B, PPA2, CACNA1F, TNS1, PPP2CB, ACTR2, ENO1, CAMKV, PPIAL4C, SH3GLB1, CLTB, SYNJ2BP-COX16, PPP2R5C, CACNB3, MXRA7, MYL6, HDGFL2, SORBS2, SUCO, KANK3, COL6A3, LDHA, BPNT1, PAK3, EPB41L2, EEF1A1, PSMD4, CRYM, C2CD5, MAP4, FDXR, NDUFA7, HLA-A, MOCS2, INPP5A, COBL, HSPA8, CLIP1, TUBA8, ADD3, OS9, TJP2, RAB3GAP1, SLC24A2, UBE2O, BLTP1, GPAA1, DLGAP4, CPLX2, FHIT, CAP1, ERC2, GRAP, KCNT1, MPRIP, TRIP12, NDRG4, UBXN8, NDRG3, FXYD7, CADPS, NFAT5, CARMIL2, MYH14, OXR1, RARS1, CDC50A, EPS15L1, MFSD6, NRBP1, TRIM9, PEX5, PICALM, FKBP15, ZC2HC1A, ATP2B4, ADD1, TUBA1A, OLFM2, KLC1, FMN2, CEP170, BAIAP2, KCNAB2, RIMS1, DNAJB6, RANBP3, ABCA2, CHL1, RBFOX1, ARL6, GAP43, AP2B1, KRAS, CAPZB, POLR2M, CTNNA2, CS, SYN1, IGSF8, RPRD2, BSDC1, ITIH4, PDE1C, FEZ1, TMEM145, CANX, TBC1D17, AMER2, TSC22D1, ASAP1, UQCRB, ATAT1, GC, EPHX2, CACNA2D1, VDAC2, SBF1, MBP, USP54, RGS7, TBC1D4, MON2, NECTIN2, PTPRS, DLGAP1, MBNL1, SNAP91, CACNA2D2, PPHLN1, NCAM1, DPYSL3, CAST, TLN2, ADCYAP1R1, TACC1, FBXO38, EXOC7, TJP1, VCAN, GABRB2, SYNGAP1, B2M, PDLIM5, ATL2, YWHAE, AP3D1, PMPCB, PITPNM2, MYO1C, PELP1, GIT1, RPP14, CAMKK2, DNM2, PTOV1, NSMF, NRDC, LRRC7, SCG5, ENAH, ABCF1, CAB39L, GNAO1, RABGAP1L, PDE2A, CALU, AMPD2, FBXL20, CNKSR2, EIF2B4, ARL6IP4, TTBK1, TKT, OCIAD1, TOR1AIP2, CALD1, CCAR2, SLC8A1, COL6A2, FLII, SLAIN1, PPFIA2, OTUB1, CLSTN1, HBD, PITPNC1, SNAP25, TPM1, MYEF2, PPP3CA, SLK, PDE4A, MTSS2, RIMS2, MARK2, CRACDL, PLEC, SESN1, CAMK1D, CDC42BPA, TAX1BP1, TANC2, GSTZ1, MAPT, HLA-C, NTRK3, ADGRL3, LPP, SPTBN1, PLEKHA5, VEZT, BCAS1, WNK2, DCTN1, OPTN, PLS3, METAP2, CSRP1, CD99, USP48, CHMP6, PDXP, FLAD1, SIRPB1, CTSD, ANK3, PDE4D, DCLK2, TRIM46, PTK2, CSNK1D, SYTL2, GABBR1, CORO6, RTN3, NECTIN1, MIEF1, PDIA3, ALDOC, PLA2G6, SYNM, CCDC136, MAP2, RAP1GAP, HAPLN1, AP1S2, IMMT, RALYL, AKAP7, RUNDC3A, DNM1, SRGAP2, RELCH, ACSL6, HNRNPA1, OSBPL9, GDI2, CLTA, CLASP2, MACROD2, ARF3, FHL1, SPAG9, UCHL5, CNTN4, RASAL1, DLG1, PKM, CKB, GABRG2, ACTG1, BGN, TUBB3, ZZEF1, SRCIN1, RPS11, SIRT3, LAS1L, SLC1A3, DNAJA3, IQSEC1, SEMA4D, PNKD, SH2B1, TRAF3, SLC25A23, SEZ6L2, KIAA1217, GNAQ, WNK1, UFL1, PRRT2, USP15, DGKB, MIGA2, GRIPAP1, ACAP2, ARHGEF11, TRIM37, MADD, MTAP, CHP1, RNH1, PFKM, BCAT1, CRK, PTPN11, KIF1A, PPP1R12C, MAP1B, MLIP, TWF1, POLR1D, CAMK2D, MARK1, CTDP1, SDHB, DPP10, SORBS1, ZFYVE19, CFL1, ENO3, ARHGEF7, RALGAPB, MAPRE3, NFIX, ITGA7, HNRNPR, AP2M1, BRSK2, ADAM22, INPP4B, CTNND1, PTPRD, SPEG, RPL7A, SYNJ1, PPP1R12A, RASAL2, PSMD8, TTC21A, IL1RAP, CELF1, L1CAM, PDLIM2, NDUFV1, ATP2B2, ASNSD1, CNBP, ABL2, QKI, NAGK, PLCG1, GSTP1, DYNC1I2, PDE4B, KIF13A, DNM1L, ABLIM3, PACS1, RAPGEF5, USP7, SLC25A11, DUSP12, GRIA2, CDC42BPB, ITGB1, PRKACB, PCM1, SAAL1, ABCE1, MTCL1, DTNA, YAF2, YJEFN3, GNB3, CARNS1, MAGI3, AIFM3, SLC3A2, ACIN1, INPP4A, FMR1, PDE4DIP, CD200, GPM6B, STXBP5L, SHANK1, PSIP1, SHANK2, TPD52, ABI2, HNRNPD, REXO2, MTCH2, CRMP1, AP2S1, RALGAPA1, RAP1B, CA1, NFASC, STRN3, DGLUCY, SYNE1, MACF1, ATP8A1, SH3KBP1, BCCIP, NUMA1, SYN2, DLG2, DIP2C, TPM2, RAPGEF2, PON2, HNRNPM, EPN1, BIN1, EPB41L1, DMWD, NRXN1, KLHL2, SYT7, CAPNS1, PDE1A, DIAPH1, PLXNB2, PFN2, AGRN, FBXO24, PEX2, CCT3, CLUH, EPN2, FERMT2, NCOA1, GANAB, SERBP1, KCNQ2, GNAS, RAPH1, RAP1GDS1, EPB41L3, MCTP1, PPP1R12B, MRTFB, ATP5F1B, FLOT2, SLC75A1, SIRPA, KCNAB1, AGAP1, BCAS3, TMOD2, TUBA4A, KDSR, PALM, PCDH7, ZSCAN18, ACAA2, CHGB, SYNCRIP, CAMK2B, ACP1, CACNA1A, PRSS1, EEF1D, PRODH, NHERF2, SPATS2L, BRAF, GCAT, NIPSNAP2, ASPH, ITGB2, PDCD6, TMPO, DNM3, CRYAB, FBXO44, PRKAR1A, RPN2, RUFY3, OPA3, ITSN2, CASK, VPS11, ARHGEF2, FMN1, ARMC10, AP1B1, ATP2B3, MICAL3, HEPACAM, NSF, RBM8A, CAMK2G, RHOC, CTBP1, TOM1, VPS29, ACTR10, AP3S1, TSC22D4, MFF, MAGI2, NTRK2, SHF, DPP3, HM13, RTKN, HOOK3, GPS1, KNG1, PPFIBP1, HSD11B1L, RIC8A, SLC44A2, ANK1, RAD23A, NPM1, EIF4G1, ACOT7, NPTN, GLS, CDK18, SYNPO, CTSB, GSN, PEA15, PPIA, NIF3L1, DCLK1, PNPLA6, ACBD5, NAA15, ELP4, SFXN4, APOB, GNB2, SPTAN1, FKBP8, FMNL1, VAPA, MAP7D1, GNAL, ARHGEF4, GYG2, PADI2, COPS9, HEBP1, ATP2A2, LAMA2, TUBB4A, LRRFIP2, SEC31A, RETREG2, PARK7, DNAJC6, RTN4, TPD52L1, PUM1, SSR1, REEP6, RHOT1, KTN1, PDCD6IP, CDC42, STX1A, CTNNB1, NHSL1, CRAT, SRI, FUBP1, KIF2A, DMTN, WASF3, SRGAP3, RPL10, U2SURP, ITSN1, TGFBI, DPP6, NT5C3B, GRM5, FBLN1, GOSR2, SCRIB, NISCH, OXCT1, PIKFYVE, USP8, SUGT1, PPFIA1, MACROH2A1, NUDT4, MYH10, LIME1, NSFL1C, CSPG5, TPM3, PPM1A, SCARB2, GRIN1, HUWE1, DNAJB1, LMO7, GAPDH, NRCAM, SLC39A12, NASP, ESYT1, HAGH, IDH3B, RUFY2, CACNA1B, DMXL1, CD99L2, PAFAH1B1, ARHGAP32, ACAN, CHN1, RGS14, HSPBP1, PCBP2, NIPSNAP1, AAK1, SERPINA1, PIP4K2B, DLG3, CLIP2, ZNF598, ARHGAP26, DMD, TOR1AIP1, HECTD4, HDAC6, MT1G, PSD3, HLA-B, TTYH1, UFD1, SGIP1, CUX1, PFKFB2, ATP6V0D1, IGLL5, MYO18A, H2AZ2, PLP1, PPT1, ACTN2, WASF1, VPS13A, FHL2, ACTN1, DNPEP, STX16, TIAL1, SLC1A2, PLCD1, PACSIN2, GIT2, CPEB2, MINK1, EIF3G, STON2, HEXD, RAPGEF4, PPIP5K2, DHRS7, FSD1L, MAP7D2, GFAP, ATP6V1H, KAZN, PRUNE2, ABLIM2, KIAA1549L, CADM1, SLC9A6, MAG, CP, IDH3A, DBNL, SART3, IST1, PRPF40A, MPZL1, DTNBP1, ARHGEF12, SYT1, MTMR1, GRIA1, NDRG2, ANKS1B, CLASP1, NRXN3, ITGA2, PTPRF, NOLC1, TPD52L2, MYH11, TBC1D1, PLEKHA1, PTPRU, PCDH1, SH3GLB2, PLCD3, IKBIP, OSBPL8, MOG, GPHN, LRRFIP1, APLP1, CADPS2, VDAC3, PTPA, HNRNPK, DGKZ, DST, WDR47, ACAT1, TUBB6, GRIP1, MRNIP, PFN1, TXNRD2, MTDH

Column: DataSheet1.XLSX-Table_S2-Gene_name
Genes (281): CIT, PRKCB, ZC2HC1A, MOG, BIN1, VAPA, MAP4K4, FMR1, MADD, DLG2, NCAM1, PDE4A, TNIK, TUBB4A, CANX, BRAF, ITGA6, CAPZB, TUBB6, LRRFIP2, SRI, PDE4DIP, MARK2, BCAS3, ATP2B3, PDE4B, TMOD2, LMO7, DNAJB6, TPM1, TOM1, GABRB2, GANAB, GRIA1, PCDH7, SNAP25, PDCD6IP, MTHFD1, GPHN, PTPRD, PPP3CA, KDSR, ATP5F1B, LRRFIP1, GNB1, EPB41L1, SPTBN1, PFN2, AP1B1, RABGAP1L, ATP2B4, PTPRK, TOR1AIP1, PALM, AMER2, MOCS2, RPL18, PLEKHB1, MYH10, RAP1GDS1, EIF2B4, ATP8A1, CAMK2B, RAP1GAP, SYT7, ENAH, SORBS2, CLSTN1, TPM3, GIT2, CD99, CLUH, GNB2, PTPA, PRKACB, PFKFB2, PPFIA1, DTNA, GNAL, NAA15, NIF3L1, EPN1, SIRT2, PLEC, SYN2, MTAP, ANK3, KIF2A, PNKD, AGAP1, SCG5, DIP2C, NSF, SYNGAP1, EIF4H, SH3GLB2, HSPA8, PIP4K2B, RAPGEF2, FXYD7, MTMR1, RUFY2, MTCH2, NFASC, ACP1, PDIA3, FKBP8, PDE4D, CASK, SGIP1, CDC42, ARHGEF7, ANXA6, CLIP1, HNRNPD, SYNRG, HOOK3, ZC3HAV1, DGKB, TUBA8, GRIA4, CS, SYN1, SH3GLB1, HNRNPU, BCAS1, ARFGAP1, PTPRF, HLA-A, NHERF2, CLASP2, NRXN3, FBXO44, ADAM22, ARFIP1, AP2A2, DNM2, DNM1, LSM14B, USP15, PPIA, SNAP91, CLTA, PSD3, LYN, POLR2M, ARMC10, GRIA3, CD99L2, CBFB, MAPRE3, DPP6, CADPS, MPRIP, CALU, HECTD4, FIP1L1, MAP7D1, TOM1L2, CAMK2A, CAMK2G, PKM, SHANK2, CADPS2, KIAA1549L, ACAP2, ACTN4, MFSD6, TPM4, HLA-B, TSC22D1, PPP1R12C, GSTZ1, ACBD5, MACF1, NUMA1, IMMT, SLC4A10, CAMK2D, DLGAP1, TJP2, STXBP1, KLC1, VCAN, GABRG2, CALD1, CAMKV, ATL2, FKBP15, CNKSR2, TRIM9, KRAS, KCNAB2, TMPO, DLG1, HEPACAM, SORBS1, AHCYL2, SPTAN1, AFDN, AP3S1, PPP1R12A, SLC8A1, GRM5, MATR3, EPB41L3, TPD52, HBG2, MAPT, MYH14, ACTN2, TSC22D4, ADD3, INPP4A, CDC42BPA, DBNL, MFF, NUDT4, PRKAR1A, PTPN11, ANKS1B, GNAO1, ADD1, MAP2, TWF1, RTN4, EPB41L2, RBBP4, FSD1L, NRBP1, ASPH, VDAC3, RAN, MAP4, GFAP, KCNMA1, CHL1, SYT1, SEZ6L2, AAK1, HAPLN1, AGAP3, SIRPA, MXRA7, KNG1, ATP2B2, AKAP7, MBP, SERBP1, RIMS1, PITPNC1, NDUFV3, ADGRL3, C2CD5, RGS14, PLEKHA1, ARPP21, ACTR2, ANK2, YWHAE, UBA1, PEX5L, TANC2, COL6A3, TAGLN3, ABLIM2, BRSK2, CRMP1, DNM1L, WDR47, GPM6B, CLASP1, MINK1, HMGA1, MRPL43, RTN1, OGDH, DST, GSN, NDRG4, TPM2

Column: DataSheet1.XLSX-Table_S3-Gene_name
Genes (1974): DCHS2, APOE, NDUFB10, ANK1, CACNB2, SUGT1, CELF5, SLC41A3, CAMK1D, SQSTM1, PNPLA6, LRRFIP2, PFN1, FDXR, CDK11B, SYNE1, MCC, MON2, DNM1L, FERMT2, EPB41, CACNA2D1, TAOK2, ALDH1B1, NOL3, ELOB, FUNDC2, ACOX1, PPIA, WDR59, BIRC6, SLC22A23, NGLY1, ATXN2, DGKH, CAP2, DUSP22, ADGRA1, CALU, NPNT, SYT5, KRT18, SRM, SMARCA4, RNF213, NEO1, SRI, SMAP1, AAMP, DBNDD1, KAT7, RAB3GAP1, PCMT1, MAPK14, BLMH, GSTK1, PARD3, BAX, RPS15A, FTO, PHACTR3, PACS2, CAST, KIF1B, PIK3R3, TRIO, FKBP15, CTNND2, NR3C1, DEPDC5, RASGRF1, CAPRIN2, REPS2, NUP98, KCNQ5, SYNGAP1, ACTN3, MAP1B, CCDC149, FKBP8, PRXL2B, POLR1B, CNN1, CAB39L, PIP4K2B, RABGAP1, PSD3, ALOX5, TUBA8, KCNT1, DHODH, ARPIN, KCTD1, LRRC9, CHL1, APRT, PICALM, GMFG, CHRDL1, PDPR, TSLIG3B, GART, RBM10, PTPRN2, AKAP7, G6PD, TACC1, TUBA4A, DSP, ADA2, KCNIP3, RAPH1, SATB2, WDR26, FAM171B, FLII, MYL6, NPDC1, STRADA, RPRD1B, TSC22D3, ATXN2L, MIB2, MYO5A, SRCIN1, ZFP36L1, P4HB, ARHGAP32, CNKSR2, SH3BP1, NTM, EPB41L2, SYNGR3, DBNL, KCNH1, MROH1, CARMIL1, AAK1, ZFYVE27, GFAP, PLP1, SLCO1C1, RAB11B, PSMD8, HDHD2, FGFR1OP2, MRPL50, COG2, NT5C2, SYNPO, CTDP1, DNAL1, RAB5C, FGG, POLR2M, SLIT2, HBS1L, NIF3L1, GPI, SCARB1, RPS23, LETMD1, NHERF2, MATR3, MAG, RALYL, PPP2R5C, RAB37, REEP6, MISO1, RAPGEF2, VDAC1, PPP1R9B, STEEP1, HARS1, GIT1, EML1, MYT1L, ARHGEF12, PDLIM5, BNIP2, ECPAS, RIC8B, GTF3C1, TRAK1, MAP3K7, SSX2IP, GATM, WBP2, TCF4, RAPGEF4, PRKAG1, SRP54, PPIP5K1, AP1S2, NAA50, NUDT16, FLOT1, WDTC1, PTEN, CLTB, PCDHGC5, MICAL3, CLGN, NDRG1, VARS2, PPP6R3, ARK2N, ZFYVE19, VPS29, PRRC2C, CLDND1, MATN2, NCK2, PLTP, SLC39A12, KCNMA1, VPS26B, LTN1, HMGN1, IRAG2, NHSL3, LMAN2L, SH3KBP1, HNRNPU, GRIN1, RIMS1, EWSR1, USP15, AVL9, NEK6, RNF220, CLSTN3, NTNG1, ACTB, JCHAIN, RELCH, SEMA4B, MERTK, SET, ADGRL3, MRPL27, IMPDH1, GSR, ARMC10, CRYZL1, DGKI, BCAS1, PFKFB2, KDM5D, TTYH1, C6orf136, INPP1, NUP85, CLSTN1, PLEKHA1, ITPKA, MACROD2, RIPOR1, BSDC1, AGPAT4, AP2A2, SUN2, ATE1, SPTAN1, MRPL23, TPM3, RIPOR2, CALCOCO2, PRRC2A, DCTN4, KRT17, SCRIB, SPAST, TRPM1, RAI14, ITIH4, USE1, NDE1, RABL2A, PPWD1, GTPBP1, SPIRE1, DLG4, MAD1L1, PLXNB2, TCF25, MRTFB, MRPL55, ENO1, ROBO2, NID1, PCBP2, MTSS2, GRIPAP1, DOCK7, DEF8, WIPF2, SLC7A8, SPG21, RUFY2, CSNK1D, ANO4, CASK, MPP2, TUB, MIGA2, YJEFN3, CACNA1A, EXOC6, SRC, SON, MTNAP1, RYR2, SYNE2, OSBPL6, CARD19, TPD52L1, ANXA2, CAMKK2, SIRT2, PDLIM2, DENND4A, ALDH9A1, ZCCHC17, RAB11FIP2, NECTIN2, YWHAE, LDHA, TATDN3, EPB41L3, MICU1, OPA3, KRAS, TAMM41, PPP2R2B, RIMBP2, MARK1, DPP7, NAGK, MAP7D2, TMX2, DPY19L1, NEDD4, GAS2L1, MYH10, ATP2B2, CP, ZEB2, MAP4K4, TXNRD2, CRELD1, PLIN3, RPLP0, HOOK3, DYNC1I1, PLEKHA6, RPL37A, KCNC2, KCNQ2, GNB1, GFRA1, DPP6, GSTZ1, MICAL2, BCL2L2, RPGR, STARD10, C8orf82, CFL1, ACAD8, ACSL4, HMGN5, PEX5L, NPEPPS, IPO5, KIF13A, SMARCC2, DMD, BGN, CACNA1D, AGRN, TJP1, EXOC1, SEMA4F, HDAC9, TMPO, GPM6B, ERC1, NDUFA7, AP2S1, LAMTOR5, MPG, RTN3, SGSM2, PAAF1, DDX3X, LPIN1, TIMM8B, TAX1BP1, LSAMP, RPS6KA4, AFAP1L2, AKAP13, MCRIP1, ANK3, RRBP1, PALLD, CLEC2L, NDRG2, AACS, SAMHD1, SLC12A5, TRPM3, HACE1, TK2, IFT122, CCAR2, GPS1, CDH6, MRTFA, CLIP2, CSNK1A1, DGKA, MTDH, DNAJC6, PRICKLE2, CELF4, TRIM9, REEP2, CPEB4, NUMBL, SRRT, FBXL18, TARS2, CLIC6, MAP4, DYM, BTBD8, CDH23, FARP2, ATP6V1C1, HNRNPL, CPSF7, INPPL1, ARFGAP1, FXR1, TOM1L1, WDR45, UFD1, ADAM15, DAP, SLK, ITIH5, PHKB, KALRN, ACAA1, GFUS, NASP, RPS24, GRAMD1B, UNG, PPP4R3B, ACSL6, CENPE, NACA, WNK2, RBM39, CLEC16A, PTPRJ, PPFIA1, DFFA, FGGY, DLGAP4, CPNE9, MAP7D1, ATAT1, FAM131B, RPL7A, TNIK, APLP1, RC3H2, DPYSL3, CC2D1B, SPG7, PSRC1, WDSUB1, IFFO1, GRK6, SLC44A2, PDE4B, METAP2, PITPNC1, CACNA2D2, MAP3K20, CDC27, QKI, ATP1A3, ACTR2, CPNE5, ALG9, DTNA, CSTF2, CES1, MAPK8, PAM, OXR1, CTTN, NDUFA9, EVI5L, ZC2HC1A, DBT, SDHB, FOLH1, MTMR1, PLA2G6, ATP8B2, HM13, NIPSNAP1, BSCL2, FMR1, RAB30, APOL2, TCEAL4, ACADVL, CAD, ADGRB2, CLU, SLC19A1, SLC6A9, NUMA1, SLC6A1, GRIA2, AIMP2, FHOD3, TLE3, AP1B1, PSMC6, RPS6KA2, ANKS1B, CIAO3, CCDC91, SRSF10, PCCB, HNRNPK, CIC, LIG3, LMBR1, MGLL, GAPDH, MGST1, EPHX2, DGKB, PIGG, ITPR1, LIMK2, MYO6, UGP2, UBA52, DGLUCY, RMC1, CD46, RAPGEF6, CNOT4, MTX1, RTN1, UBE2F, PTK2, PNPT1, PITPNA, PPP3CA, ANXA6, CDC42BPB, AAR2, SLC8A3, TDRD3, SLC4A4, PLEKHB1, LARP1, AP2M1, IQSEC1, WNK1, PRKG1, ALCAM, RAB34, ACSBG1, PLEC, GUK1, MCF2L, TRAPPC13, ZMYND8, GSPT1, BCCIP, MYOM1, SNX30, GIT2, CRYM, SYNCRIP, RBFOX2, TTC7B, DLG3, CD55, PARP9, ACSF2, PRKAR1A, TOM1, DGKG, DOCK4, PHF20L1, SLC3A2, TRAPPC3, TBCE, VASP, RPL10, TBC1D17, ADARB1, LIAS, PTPA, ATP2C1, ECE1, ACTG1, RPS6KA6, PECAM1, SLC9A6, RGS20, CANX, ACBD5, NEK5, AMDHD2, PROS1, TYK2, PHKA1, TPP2, SORBS2, DNMT1, SREBF2, SIPA1L1, RAVER1, UBAC2, GRSF1, CMTM4, RGS6, CLIP1, DOCK9, STAU2, R3HDM2, TATDN1, LGI1, MOCS2, APLP2, HSD17B4, RABGEF1, SDE2, PRPF40B, PACS1, PLEKHA7, KAZN, TWF1, COMMD3, CDKL5, DDX1, NAA80, NT5C3A, NELFA, ASPH, TMF1, TMCC2, TMEM214, CNST, ADSS1, IQSEC2, DNAJC7, SNU13, ELN, BBS1, SYNPR, GAK, ITGA6, NELFB, SNAP25, SFPQ, NOL4L, PTPRR, NDUFS6, PTPRS, MAP3K4, UNC13A, TRAPPC2L, CXorf38, RTN4, ARHGEF1, PBRM1, KCNIP2, INTS3, MLST8, RMDN3, PPP1R12A, PTPN6, SLC75A1, PRKACB, DCLK2, EVI5, LTF, PRKCB, ICAM1, PARD3B, MTFR1L, ANKRD44, HKDC1, GNAO1, MRPL37, DUT, SLTM, SF1, NDUFA10, PSMA4, WDR47, MID1, GDAP1L1, THBS2, TBL2, COBL, TENM2, GALC, NDEL1, NLRP6, IRF2BP2, KIAA1671, TMEM70, SGIP1, CPNE1, TKT, BNIP3, PTGER3, GK, PARD6A, HSDL1, RAP1GAP, GPHN, EIF4G1, RAB11FIP5, ARHGAP12, UCHL5, TPM2, CAMK1, FCHO1, AAMDC, TSC2, FLOT2, RPS3A, EIF2S3, CYFIP1, VCAN, TNXB, SUPT5H, CDC42BPA, PQBP1, UQCC1, ADCYAP1R1, RAP1GDS1, FNTA, NRXN2, KIAA1217, PLCH2, GPC1, FAM184A, DNPH1, MADD, ASIC2, HADH, YWHAZ, TBCK, EPHB2, GNAL, ACAT1, DBN1, PTPRC, SLC4A10, SMARCA2, PDE2A, ABI3BP, CLINT1, PISD, NAPA, STAT3, ABCC8, SERPINA1, ATP1A1, LUC7L2, CORO1B, STXBP5L, FAM221A, NCKIPSD, LRRC7, HLA-A, MGRN1, DCDC1, RUNDC3A, RPH3A, CRMP1, ATAD3A, DTNB, DLG2, MYCBP2, CSMD2, NRXN1, BCAP29, TRAP1, CUX1, CRK, OPCML, KIF21A, ENTPD6, BEGAIN, CEP170B, OSCP1, MLIP, CDC123, NOMO2, PRRT2, RASAL1, AIFM3, ALDH7A1, PGM2, NHSL2, USP38, PGLYRP2, GSK3B, NCOA7, STEAP3, PLEKHA2, PSMA2, ARID1B, FBXL20, FNDC3A, TNPO2, ASTN2, PDE1A, APBB2, DHPS, VPS39, CHID1, TOM1L2, CMIP, FUBP1, TSC1, TERF2, SPATS2L, SCN8A, PHLDB1, EIF3C, GRHPR, CARS1, HMGN3, PCDH7, GMPR2, NRP2, MAPRE3, GLYR1, ADAP1, ENAH, NIPSNAP2, LDAH, MAPT, P2RX7, SRPK2, LAMA4, STX4, MYH9, BCAT1, GSN, MYH11, HNRNPLL, RHOC, TPM4, RHOT2, RBM8A, DIDO1, CTNNA2, ATP6AP2, CDC37, COG8, EML4, C2CD5, RAPGEF1, GRIP1, PLCD1, DPP8, STXBP1, STX16, CNRIP1, SBF1, CSNK1G1, CIT, AHCYL2, CYB5R3, SERBP1, CHMP7, METTL26, MDH1, ATP11C, NTRK2, MFSD6, ANLN, ARMC8, FNBP1, VAV2, NOP2, COPE, CORO6, TH, VARS1, CTIF, MED1, NDUFV3, ZC3H14, CLTC, DDX39B, RAB12, ERAP1, SELENBP1, GRM3, ABR, PCYT2, FOLR2, PRRC2B, NEBL, RBM14, SLC22A17, MAP2, INPP5A, SEMA4D, KIF2A, XPO1, CS, UBAP2L, SYTL5, SEZ6L, BPNT1, NIN, YAP1, PKM, PCCA, CLCN3, CALD1, F3, COL6A2, PAK4, HBD, UPF3B, DDX39A, CADPS2, BTF3L4, SLC12A6, PDLIM3, SEZ6L2, STRN3, PHGDH, BRD2, TIAL1, POLQ, NPM1, RPRD2, DAAM2, AP3S1, PDE8A, PRRC1, TANC2, MIDEAS, SMAP2, KCNAB2, CLTCL1, MACF1, SDF4, CNBP, ANAPC5, LDB3, PRUNE1, ALDOA, ARHGEF26, MTHFD1L, NAXD, AKAP1, TTC33, AMPD2, EIF5A2, ARAP1, USP8, ATP5F1A, MTHFD1, ARHGEF40, PLEKHA5, PRODH, SORBS1, MPDU1, KIFC3, ZDHHC8, POFUT2, NEDD8-MDP1, MT1G, GPX4, TBCD, GRAMD2B, RUNDC3B, NUP214, DNM3, ITGA2, CLASP1, CCDC136, GRIA4, PDE4D, SLC25A25, HELZ2, CCDC9, RCN2, NDUFA11, RANBP3, CFH, PCM1, ZNRD2, BCL2L13, HDGFL2, BPIFA3, ARFIP1, CAPN1, NPC2, GABRB3, PRUNE2, WDR87, RWDD4, TPM1, SIRT3, CBARP, STARD9, SESTD1, VKORC1L1, LMO7, GRM7, PBDC1, IL1RAP, CRTAC1, BAG6, COL6A3, SERPINE2, RBFOX3, TRIOBP, PDE4DIP, ABCB8, RBMX, PDIA3, STAG2, VPS35, UNC13B, CHCHD3, TUBB6, INPP5F, RAB15, MYLK, FBXL15, SLC12A4, MYO18B, ANKRD24, UTRN, PIP5K1A, FMN1, MSRB3, NSFL1C, RO60, HECTD4, CADM1, CARNS1, NRBP2, GRM5, EML2, IDH3G, CYFIP2, RELA, PALM, PPP1R9A, THOC2, ADGRA3, TANK, WDR37, FGFR3, PPP1R12C, CAMK2B, KIFC2, ASAH1, EMC1, LYN, CCT6B, MYH14, ADD1, EPN1, SLC25A10, ANO8, ALB, ANKRD13D, NPIPA1, CSNK1G3, HSPA12A, KCNIP4, UBTF, DYNC1I2, SH3GLB1, LRRFIP1, DCC, MEF2D, RGS3, FBLN1, ITGB2, NDUFB2, PDCD6, USP4, WASF3, TBC1D7, CSRP1, PNMA3, ESYT2, SYNPO2, FEZ2, VDAC2, MRPL30, ILK, DMXL2, LRBA, HNRNPD, METTL14, ERBIN, TPD52, ARFGAP2, BCLAF1, EEF2, PRPF40A, NIT2, PRPSAP2, HNMT, RUFY3, FARP1, CRACDL, VIM, SMPD4, BIN1, DCTN3, CSNK2A1, CLASRP, CELF2, ABL2, COPS4, MBP, HEBP1, RHOT1, VPS53, MPRIP, CDK18, VIRMA, ACOT11, RACK1, CLASP2, NECAP1, SLC9B2, GUCY1A1, PRKCSH, ACTN4, RASAL2, PSD, FHL1, NSUN5, SLC4A3, DIAPH1, ESYT1, RAC1, ARHGEF9, ACSF3, SIK3, CCDC88A, ZFYVE21, TRAF3, MYO1C, TTBK2, CADPS, DSCAML1, PAFAH1B1, CDK9, HLA-C, SPP1, SLAIN2, PON2, NDRG3, RAP1B, FAM117B, NOS1, MYO18A, RBCK1, PFKFB3, STAT2, TRIM2, HYI, AGAP1, PLCB4, TCOF1, CNOT1, NPTN, VPS11, FAM76A, MOCS1, SNRPA1, G3BP2, DCLK1, INPP4B, PTPRK, CDH8, NUDT4, TIMM50, CAMTA2, ANKRD29, COPA, GSS, NTRK3, BAIAP3, FOCAD, PSAP, HERC4, TSC22D4, ACACA, ARPC4, PPM1K, DNPEP, CRACD, MZT2B, CDK16, ATP6V1D, SPOCK3, TBL1X, HYOU1, DLG1, BDH1, NRBP1, DOCK10, NUP153, PTGS1, ZNFX1, GABBR1, WIPI2, SPTBN1, PDE8B, MPZL1, MRPL16, STXBP2, GABRB2, CCDC88B, NSF, CARMIL2, SCN2A, SART3, CTSB, APBB1, AGPAT3, ATL1, MFF, PUF60, NDRG4, EPS15L1, ATP8B3, TIAM1, ABLIM2, RAB31, FECH, CNDP2, RARS1, RBM33, SLC4A7, CBFB, PALM2AKAP2, HLA-DRB1, TJP2, NISCH, EIF2B4, ATRX, RBBP6, CD81, OPTN, GDA, PPP2R1A, CD74, TSTD1, CHD4, FCHO2, TCP1, KBTBD3, PTPN11, RAP1GAP2, DNAH10, PGRMC2, INPP4A, NRXN3, CACNA1E, AP2B1, HDLBP, SMARCE1, FRYL, MAP4K3, SYTL2, KLC1, DNLZ, OLA1, WWC1, MPI, ATG7, GABRA2, DCUN1D2, ICA1, POSTN, LENG9, COPZ1, HNRNPAB, KIF26B, PPP1R2, ACIN1, STAT6, HAGHL, MOG, GRIA3, RALGAPB, FSD1L, BMERB1, DLG5, AMPD3, MTRES1, OSBPL9, DBI, HSPD1, NF1, EMC3, MOBP, MTCL2, RRP12, PDZRN3, CAPG, MTMR10, SARS2, HDAC6, PIK3C3, CUL7, ST7, PPP2R5E, CNDP1, LTBP1, RIMS2, USP54, UQCRB, MAN2A2, TRAPPC8, UBA6, ERC2, NEB, EPB42, NECTIN1, SMARCA1, SPTBN4, CACNA1C, ADGRL2, GNAI2, GRN, NUP93, FYB1, CERT1, MTCL1, TBC1D1, PIP5K1C, ACLY, HCFC1, DIS3L2, CEP170, HSPA1L, TBC1D4, FCSK, ANKLE2, SIDT1, SLC14A1, FAM234B, ACOT7, CAMK2A, KTN1, MVP, TPD52L2, ATP6V1B1, UNC5A, PRPSAP1, USP47, ADAM22, B4GALNT1, ZSCAN18, CALM2, SMG7, ABLIM3, RPL17, SLC25A22, DDHD1, IDH3A, LMTK3, CORO1C, DIP2C, FBXW9, RPS15, SAMD3, ARHGEF11, SOD1, PTP4A2, PPP1R21, CTSD, PSIP1, MED23, ALDH3A2, PTPN9, CAND2, SNPH, ATP2B4, REEP1, CTNNB1, MTAP, DOCK1, GTPBP10, DCTN1, CCT3, ZZEF1, STIM2, FBXO44, AGK, PCNT, CD151, BABAM1, USP19, STX3, MAGI1, PITPNB, PLIN4, MYO9A, SNRNP70, CNOT3, GRM8, DGKZ, TNC, PPP3R1, LGALS3BP, UBR3, BZW2, ATG13, SPHK2, EPB41L1, COBLL1, PAIP1, ASCC1, SLC1A2, GOLGA2, MRPL43, EPHA6, RAN, MAN2C1, SRGAP1, PI4KB, RNH1, ACAP2, BZW1, SYN2, CSPG5, SH3GLB2, NFKB2, TSC22D1, FLT1, ERMN, GPR107, DLGAP2, CELF1, PANK4, RABL6, ACP1, P4HA1, HDAC5, PLCB1, ENPP2, FILIP1, WDR24, FBLN2, HOMER3, REPS1, ITGB4, ATP7A, EMC4, ATXN3, MYEF2, L1CAM, TBL1XR1, ATP2B1, MAP1A, MRPL3, IST1, PFKM, CNTN2, MAP3K12, ATG9A, CAMSAP2, TLK2, PDE4A, EIF2B5, MAPRE2, SELENOW, ARPP21, KIAA1549L, NFIX, RABEP1, BCAS3, PPP1CC, RTN4RL2, ASTN1, PRMT2, CDV3, SOD2, GAB1, NDUFAB1, BRSK2, EDNRB, NUDT16L1, SYNRG, GGCT, ATCAY, NT5DC2, FAM114A2, CHN1, AMER2, OPA1, PABPC1, CAMKK1, CPNE2, HSPA8, LGALS8, PSMD4, CLTA, GTF3C5, RBFOX1, BMP2K, MAPKAPK5, SHANK1, PPHLN1, KNG1, OCIAD1, DHRS4, TMEM132E, ELMO1, RETREG1, JAKMIP1, PNKD, SYT1, SSR1, ITSN1, AGAP3, TUBA3C, GOSR1, PLS3, OS9, NOVA1, BORCS8, ARHGEF7, MTMR14, KCND3, DDHD2, HMGA1, VEZT, PPP1R7, RNASET2, PTBP3, WDR41, CERS1, PCLO, FXYD6, CRYAB, TOR1AIP1, XPNPEP1, SCRN1, RAPGEF5, HNRNPH1, RTKN, NECTIN3, ARL6, MAPK9, RALGPS1, MIA2, OGDH, TRIP12, ANK2, EIF4G3, PSMD13, GABRD, LIMCH1, NCK1, PIK3C2A, HLA-DPB1, TTN, TTBK1, TACC2, SCARB2, UFM1, SLC8A1, NDUFA3, PTPDC1, COL4A2, SCG5, CD44, LZTFL1, DOCK8, CORO7, CDC50A, RAB6A, PKP4, ARHGEF4, AIDA, PDXDC1, CAMSAP3, DNAJB6, ARHGEF2, CUL4B, CD99, VPS41, SEC16A, PDS5B, ATP5IF1, ZC3H12B, UROS, SNAP23, ARB2A, MT3, FMNL1, UBE2O, RBP1, KHK, PRCP, MPP7, DUSP15, SLMAP, PACSIN2, MLF1, KCNC1, KCNAB1, PPP1R12B, CDK5RAP3, TENM1, RGS14, ITGA7, CNP, TUBB4A, GANAB, RPL18, RNF39, VPS37A, EIF3G, ADAM10, VDAC3, DDR1, NEDD4L, FRMD5, CSNK2B, SMTN, ARL6IP4, CACNA1B, MAP7, GPM6A, ATP8A1, CNTN4, CIRBP, SNX18, TUBA1A, DMTN, SCYL2, SEC24C, RALY, GLOD4, CACNB4, PDE10A, PIGT, PAK1, PPFIBP1, SMARCB1, TMEM120A, OBSCN, ZRANB2, C4A, IDH3B, MPDZ, DNM1, PAM16, GNG2, ACTN2, CORO1A, CYB5B, HCLS1, ANKRD17, CTBP2, ECSIT, MAOB, NDUFA6, NEXN, PPFIBP2, GALNT2, MFN2, RBM22, NCAM1, LARP1B, EVL, AFAP1, TMEM87A, PLEKHB2, GNB2, ZNF185, PML, SRGAP3, DLGAP1, FMNL2, RGS7, DPP10, SH3GL3, GOLGB1, ABI1, LPP, SH3D19, MAPK10, TANGO2, VAPA, CHP1, MPZ, LRPAP1, ANKHD1, APOOL, BLTP1, TMEM94, VAMP2, SPTB, PAPOLA, EXOC7, KIF1A, GLS, ATP2B3, TAC1, PID1, PABPC4, DPYSL2, CD99L2, PSMA7, HTT, TLE5, NDUFAF5, SUCLA2, ART3, GALK1, PTPRD, GABRG2, PLCG1, EIF2A, ETFB, GOLIM4, ABHD11, RALGAPA1, PPIE, PUM2, MORF4L1, MARK4, PDZD4, AK2, RABGAP1L, STON2, PTGES3, OSBPL3, SLIRP, DST, ARHGAP25, CLPB, PXN, EIF4E2, KLKB1, PMPCA, ARFIP2, POLR2J, GNAS, EEF1A1, EIF4H, PITPNM2, ASPSCR1, SEC31A, SESN1, SYNJ1, EEF1D, RCC1, SHF, HNRNPM, ADD2, EPHB6, GNB3, YEATS4, COMMD9, HSPBP1, GATD3, CAMK2G, ATP6V0A1, HDDC3, ANKRD11, RPN2, GOSR2, ARHGAP21, NAA15, SHANK2, SYNM, ILF3, PCDH1, SLC44A1, ERGIC3, PPA2, ADD3, THNSL2, SAMD12, ATP5F1B, TLN2, ADPRHL1, YTHDF1, CENPV, ZC3HAV1, SCAI, BRAF, NFS1, SREK1, NFASC, PABIR2, TUBA1C, NCKAP1, FGD4, ACTN1, DVL1, BAIAP2, PRKN, SF3B3, SRRM1, BKGD, PCNX1, NFX1, FOXK1, CNNM4, CAMKV, CENPT, LSM14B, TNS1, OPLAH, ABCA8, RPS3, ABLIM1, MGAT4C, NFAT5, EIF4A1, ARHGAP17, DYNC1H1, KRT8, PFN2, PEG10, PIK3R1, WDR13, NIBAN1, TAP2, CIAO2B, GGA1, CAPZB, HECW2, API5, MARK2, MCTP1, CHN2, AGAP2, ELAVL2, MPST, NAV1, CKB, CRNKL1, MECP2, LMNA, ADAM11, PNCK, EIPR1, SLC24A2, CAMK2D, MINK1, DYSF, NAP1L1, FDFT1, ATL2, ZMYND11, SYBU, TMOD2, MAEA, SUN1, HAPLN1, ALG13, HSPB1, CNOT12, MORC3, TCEAL1, CPEB2, EEF1E1, DIAPH2, VPS13A, CLUH, FGFR2, MAGI2, HEPACAM, IMMT, SBF2, PDLIM7, SEC22B, MFN1, TRIM33, CDC42, CTNND1, SPAG9, GRIA1, UBE2V1, ELAVL1, MTCH2, MYO7A, APP, NAP1L4, SYT7, PPP1R1A, ERI3, PKP2, RPS29, DIABLO, RBM4, AFDN, PTPRT, SEH1L, GCLC, HLA-B, MCM3AP, PSMA6, RIF1, TEX2, AP3D1, CSMD1, CNTROB, DYRK1A, DYNC1LI2, GRIK2, PPFIA2, ABI2, N4BP2L1, KCNN2, PPP6R2, FGD5, MASP1, EPN2, KIF3A, PSMF1, MAST1, SNAP91, USP32, FLNB, MTPAP, LIMS1, HNRNPC, PLAA, SPNS1, PPP4R1, GAPVD1, SYN1, PGM3, DNM2, PTPRF, GSTT1, ATP1B2
